Paper: PMC11040813
Gene lists read by software from the paper's tables and supplementary files (Rummagene). Names were converted to human gene symbols, whatever the organism studied; row order is not kept.

Column: 12967_2024_5109_MOESM2_ESM.pdf-1-Unnamed_0
Genes (12): LETM2, GLS2, TIMM8A, GCDH, FKBP10, QTRT1, ALDH3A2, POLRMT, SLC25A15, OSBPL1A, IDE, ARMCX2

Column: 12967_2024_5109_MOESM10_ESM.pdf-4-POLRMT
Genes (11): GCDH, FKBP10, QTRT1, TIMM8A, OSBPL1A, IDE, SLC25A15, ARMCX2, GLS2, LETM2, ALDH3A2

Column: 12967_2024_5109_MOESM10_ESM.pdf-5-8_OSBPL1A_POLRMT
Genes (8): ALDH3A2, GCDH, LETM2, IDE, QTRT1, FKBP10, ARMCX2, GLS2

Column: 12967_2024_5109_MOESM14_ESM.xlsx-Sheet1-id
Genes (1084): VWA8, SLC25A38, HAGH, GOT2, MRPL2, PHB2, CYP11A1, MUTYH, PYCR2, MRRF, OXLD1, COX20, MRPL3, GTPBP6, MTCH2, ETFB, MTFMT, MT-ND4L, OCIAD2, MRPL57, DCAKD, TIMMDC1, SLC25A53, MCCD1, GLUD1, TUFM, HMGCS2, CS, STOML2, MPV17, TFB2M, CISD1, CDK5RAP1, GLS2, METTL8, GADD45GIP1, HSPD1, NUDT19, MGARP, CMPK2, MCUB, NDUFB11, OSBPL1A, UCP1, MRPL53, LDHD, TTC19, MPV17L2, MICU2, PPIF, ALDH18A1, HMGCL, HTD2, GFER, ACSL6, TMEM186, ABCD2, MRPL41, OXA1L, METTL4, AKR7A2, MMAA, SLC25A29, AKAP1, GATC, SCO2, PHYH, SFXN4, MT-ND6, MRPS17, SOD2, RPUSD4, GSTK1, METTL5, AFG3L2, POLG2, ATAD3B, NRDC, HSD17B8, NDUFS4, FAHD2A, STOM, MRPS26, LYRM1, CCDC51, FLAD1, PLD6, MAVS, MCCC1, COX10, ACADSB, NDUFS3, MMAB, UQCRQ, PDE12, HSPA9, LYPLA1, SUOX, FOXRED1, POLQ, CYP27A1, TOMM20L, HARS2, MIEF2, PNPLA8, COQ3, MTX3, NLN, BNIP3L, DIABLO, NUDT8, PNKD, PLPBP, ACADS, MTFR1, AURKAIP1, ETFA, SLC25A12, GSR, MRPL20, TRAP1, UQCRFS1, MRPL39, NTHL1, SLC25A48, HSCB, AADAT, ATAD3A, ENDOG, FARS2, MRM1, MRPL49, AIFM1, NDUFC2, SLC25A45, NSUN4, PDSS1, NFU1, SLC25A25, CHCHD5, ECSIT, ABCA9, REXO2, LRPPRC, FAM162A, ADCK2, TOMM40, COX5B, ABHD11, PET100, SDHAF1, MRPS16, COX6C, DHTKD1, CASP3, YARS2, COX5A, TMEM126B, SDHAF4, MRPS27, UQCC2, CCDC127, MRPL42, OXSM, BAX, MRPS33, NDUFC1, ACP6, NSUN2, TMEM177, NMNAT3, ARG2, PC, NAXD, MRPL17, CKMT1B, CAT, C15orf61, TRMT5, MTFR1L, NDUFAF4, MFF, ACSM2A, PRELID3B, SLC25A51, LONP1, HSD17B4, NARS2, PDPR, HADHB, ALDH6A1, GDAP1, DBI, MSRB2, MRS2, NDUFV1, MRPS30, NME6, HOGA1, HIBCH, CYP11B1, CASP9, ACSL1, GRHPR, CHCHD6, TRUB2, PDHA1, TMEM126A, FASN, SLC25A13, SMIM8, MFN2, SSBP1, FDX2, RPUSD3, SLC25A14, PTGR3, FUNDC1, COX7B, ETHE1, D2HGDH, PDP1, CKMT1A, HSPE1, MTG2, MRPS35, NDUFA7, COX18, COQ9, MT-ND5, GLOD4, ATPAF1, TOMM40L, FPGS, GLS, APEX1, OGDH, SLC25A16, MTHFD2L, AHCYL1, GSTZ1, DMGDH, SDHB, PDF, TOP1MT, SLC25A23, COX7B2, LIPT1, MRPL9, SLC25A6, GUF1, SPHK2, TIMM10B, LARS2, SLC25A47, BCL2, ADHFE1, ETFRF1, FIS1, PTPMT1, IMMP2L, NDUFB5, TIMM23, MTFP1, DHRS2, ACACB, NBR1, MRPS18A, PARK7, SLC25A32, DLAT, COX6A1, SCP2, ALDH5A1, PRIMPOL, FASTK, CRAT, FMC1, OAT, C5orf63, TOMM34, ANGEL2, MRPL46, COQ8A, GATM, QDPR, BCL2L13, DHRS1, DNAJC11, MTFR2, FABP1, CPOX, MPC1, AGPAT5, SLC25A33, ATPAF2, ECHS1, MRPS9, VDAC2, GPT2, GLUD2, UCP2, SFXN5, NDUFA10, RAB24, LAP3, ALKBH7, BCKDHB, SYNJ2BP, NDUFA11, NUDT6, NT5DC2, SMIM20, ARL2, TIMM17A, NDUFAF8, PMPCA, TRNT1, TSTD3P, PNPO, MRPL32, COA1, SLC25A37, TMEM65, PDP2, COX16, UCP3, PXMP4, RMDN1, CYC1, MRPL50, MTRF1, SLC25A46, FASTKD3, MYO19, NDUFS5, POLDIP2, COQ5, GRPEL1, ACAD8, TAMM41, MRPL14, FASTKD4, BCL2L10, ARF5, POLG, PITRM1, MIMS1, TIMCC, PUS1, IMMT, CHDH, MTX1, NOA1, GRSF1, SPTLC2, PTCD3, ABCB6, RDH14, MRPL22, NDUFA6, IDH3G, QRSL1, DUS2, MRPL36, ARMCX1, COX6A2, OGDHL, SLC25A4, MT-ND3, POLB, MRPS18B, DUT, LIPT2, PRDX6, BCO2, GCDH, SERAC1, RECQL4, COXFA4L3, ALAS1, GFM2, SDR39U1, NIPSNAP2, MTIF2, PYURF, PMPCB, COX7A2L, TRMT61B, TACO1, NGRN, TIMM8A, HSDL1, NIPSNAP1, GLYCTK, MAIP1, SERHL2, HSD17B10, PANK2, BNIP3, PDK4, SCO1, MRPL37, DNAJC28, HADH, TIMM9, FKBP10, TIMM50, COX7A2, MTHFD2, COX14, LYRM2, FKBP8, BCL2L1, C2orf69, NDUFB1, PCCA, SNAP29, AGMAT, FBXL4, PYCR1, COX11, ME2, ACSS1, RFK, PCBD2, APOO, MTERF2, MRPL12, PMAIP1, SUCLG1, EARS2, AIFM2, MRPL24, FUNDC2, MRPS15, MTERF4, DNLZ, TRMT10C, FASTKD2, LETMD1, COQ6, MRPL52, AFG1L, ADCK1, MRPL19, PAM16, CHCHD4, NME3, PRELID2, GATB, ABCD3, VARS2, DBT, RMND1, HPDL, DNA2, MRPL21, MRPS5, NIPSNAP3A, GTPBP10, ETFBKMT, MRM3, SIRT5, CYB5R3, NDUFB9, DHODH, EFHD1, ACOT2, COASY, MARS2, COX7A1, MGST1, GPX4, LACTB2, MRPS2, SLC8B1, NIT1, NDUFAF2, NLRX1, IARS2, PTGES2, RHOT2, DLST, BCKDK, SHMT2, EXD2, LYPLAL1, NDUFA13, NDUFA9, ABCB7, IDH3A, IDH3B, ECI1, NIPSNAP3B, COX6B2, MRPL11, DHX30, FAM185A, PTCD1, ELAC2, MSRA, COMTD1, FAHD1, LACTB, NUBPL, SLC25A19, MAOB, MRPS24, TXNRD2, MRPL4, FHIT, CPT1A, SLC25A30, GLRX5, ACOD1, ACAD11, PLSCR3, CYP24A1, CRLS1, CHCHD7, NIF3L1, SUCLG2, MRPS31, BDH1, NIT2, USP30, EHHADH, NDUFB2, NUDT2, CYB5B, ACSS3, SLC25A3, TARS2, PRKACA, NDUFAF7, ACSM1, BOLA1, SELENOO, CYCS, SPRYD4, GFM1, NNT, L2HGDH, BCKDHA, HCCS, IDE, SLC25A21, TCAIM, LETM2, CHCHD3, CA5A, MRPL34, DGUOK, NDUFV3, MCEE, ADCK5, HDHD5, SFXN3, GPX1, MTX2, MRPS34, CARS2, TK2, ISCA2, FECH, TRMT1, ROMO1, PGS1, ALDH2, PET117, COX6B1, CKMT2, WARS2, PPM1K, GLDC, THEM4, ACSM4, DHRS4, MRPL48, APOOL, SLC25A24, PRDX2, ASPNAT, GUK1, CHCHD10, TIMM8B, SLC25A36, AGPAT4, VDAC1, MT-CYB, CLPB, BOLA3, TMEM143, GHITM, UQCRB, ECHDC3, THNSL1, NDUFA1, SLC25A11, ALDH4A1, TIMM10, SLC25A52, COQ2, NDUFV2, NUDT9, ACACA, TFAM, UQCR10, MRPL45, FASTKD5, OPA3, ATP23, MT-ND2, ATAD1, XPNPEP3, ACAA2, SLC25A10, VDAC3, LIAS, MICU1, MRPS25, AKR1B10, C8orf82, MRPS21, UQCR11, TRMT2B, MRPL54, RHOT1, LDHAL6B, DAP3, SARDH, TIMM29, MRPL43, NDUFAF3, MECR, STARD7, ME3, PNPT1, PDE2A, PDHX, MT-CO3, AK2, SOD1, COX7C, MCAT, KGD4, SLC25A40, IDI1, NDUFAF5, TRMU, MRPL10, PISD, NDUFA5, MGST3, MTERF1, TMEM14C, LDHB, NDUFB6, DECR1, SLC25A43, MTCH1, DNAJA3, AK4, MFN1, COMT, SLC25A42, GRPEL2, ABHD10, TRIAP1, MRPS18C, NDUFAF1, ACAD10, ACOT9, OXR1, SLC25A41, AGXT, FDXR, ISCA1, LYRM9, NFS1, PDK3, RPIA, ACO2, MRPL18, BAD, MPST, NDUFAB1, MRPS11, FDPS, COQ7, ACSF3, ALDH3A2, TOP3A, SUPV3L1, HTATIP2, SLC25A28, ALDH1L1, GCSH, OSGEPL1, CPT1C, IFI27, KMO, PXMP2, EXOG, MISO1, PRDX4, BID, GOLPH3, SLC25A39, MRPL15, TOMM22, SLC25A27, ABCD1, FXN, MTG1, CMC4, SDHC, PRELID3A, ACAD9, MRPL51, NSUN3, FTH1, CMC1, ISOC2, PIGBOS1, HDHD3, BIK, SLC25A18, MIGA1, FH, HINT2, IDH2, ARMC10, ETFDH, IMMP1L, BLOC1S1, TXNRD1, AK3, COQ8B, MRM2, MRPL47, COQ10B, ABCB10, MT-CO1, AKAP10, DNM1L, SAMM50, ABCB8, AGK, C1QBP, GLYAT, SLC25A35, ACAT1, CMC2, SDHAF2, COQ10A, NDUFS8, IVD, MCCC2, MRPS14, RDH13, MRPL40, CHCHD2, NDUFA8, HTRA2, MRPS28, PDHB, ACOT11, MRPL23, OXNAD1, COA6, MAOA, NDUFS6, KYAT3, HAO2, SPR, ACADVL, CEP89, COA4, ACSM5, LYRM4, ALDH1L2, OMA1, DNAJC15, TEFM, MICU3, BOK, SPG7, MTRFR, YME1L1, MRPS7, MIGA2, PPA2, YBEY, FDX1, PRSS35, MTHFD1L, COX4I1, COXFA4, COX15, COX8A, CISD3, PLGRKT, MIEF1, IBA57, MT-ND4, HINT3, CPS1, PDSS2, RMDN3, MSRB3, PAICS, PIF1, NEU4, SFXN1, TOMM7, MRPL44, AMT, MRPL30, NME4, COA7, NDUFB7, ALAS2, UQCRH, TIMM22, SLC25A15, PICK1, ALDH1B1, SDHD, PRDX3, ERAL1, BPHL, UQCC1, OCIAD1, PTRH2, MIMS2, METAP1D, C6orf136, ACSM3, NT5M, MT-ND1, BCL2L11, SPATA20, CRY1, CCDC90B, NT5DC3, ARMCX2, BCS1L, MRPL58, SPHKAP, ALDH9A1, PEX11B, DMPK, NDUFA3, HIBADH, UQCC4, NUDT5, METTL15, AUH, SARS2, MRPL27, SUGCT, OXCT1, PRODH2, PREPL, MRPL1, MRPS12, SUCLA2, LYRM7, SURF1, HEBP1, AGXT2, CLPP, TSTD1, PHB1, MDH2, UQCC3, CROT, RTN4IP1, LETM1, TSFM, CBR3, RARS2, MTERF3, ARMCX3, DTYMK, MRPL16, SMDT1, MRPS23, BBC3, ACCS, SLC25A44, HADHA, ACSF2, STAR, SLC25A20, TIMM13, UQCRC1, MIPEP, CHCHD1, MRPL38, MUL1, SETD9, ECI2, HIGD1A, PTCD2, NAGS, MRPL13, ACLY, CHPT1, AASS, COX19, MT-CO2, ACAA1, PTRH1, DLD, PRDX5, NDUFB4, SIRT4, STYXL1, AIFM3, MPV17L, CPT2, PUSL1, ABAT, GTPBP3, UQCRC2, COX4I2, DNAJC4, QTRT1, CLYBL, SLC25A34, TOMM5, MTPAP, SDHAF3, NDUFS2, CASP8, SLC25A1, PCK2, SQOR, DCXR, AMACR, GPAM, OXCT2, ACSM2B, COX8C, RCC1L, TFB1M, TSPO, GLRX2, ISCU, PCCB, COX17, TST, TOMM20, UNG, SLC25A26, NDUFS7, TWNK, MTHFS, BAK1, COQ4, CPT1B, PDK1, PINK1, MLYCD, CA5B, COA5, BCAT2, MRPL28, MALSU1, MTIF3, DDX28, NOCT, TMEM70, THEM5, HSDL2, MTRF1L, PPTC7, DNAJC19, OPA1, ALDH7A1, NDUFA2, TMEM205, MGME1, TXN2, RNASEH1, PABPC5, MRPS22, ECHDC2, MT-ATP8, MRPL35, TOMM70, MTO1, PRODH, NDUFB10, GCAT, NDUFA12, COA3, MRPS6, TDRKH, SDHA, OTC, ACOT13, MT-ATP6, LIG3, SFXN2, TIMM44, SIRT3, YRDC, SLC30A9, DHRS7B, TMEM11, MCL1, MMADHC, THG1L, PPOX, NADK2, MRPL33, RSAD1, GPD2, NDUFAF6, SDSL, SLC25A22, PARL, BCL2L2, RBFA, EPHX2, PDK2, ACOT7, POLRMT, HIGD2A, TIMM21, NDUFS1, ADCY10, CBR4, PGAM5, VPS13D, CYP27B1, AARS2, MPC2, NDUFB8, TMLHE, HEMK1, SLC25A31, MCU, SND1, TRIT1, CLPX, NAXE, GPAT2, ECH1, DNAJC30, MACROD1, FASTKD1, ACADL, CRYZ, TIMM17B, ARMCX6, METTL17, ACADM, MCRIP2, SLIRP, PRKN, ECHDC1, DARS2, NUDT13, MOCS1, PRELID1, MIX23, MRPS10, RIDA, STX17, PARS2, BCL2A1, MCUR1, MRPL55, SLC25A5, NDUFB3, OGG1, SPIRE1, ALKBH1, HINT1
